Paper: PMC7658497
Gene lists read by software from the paper's tables and supplementary files (Rummagene). Names were converted to human gene symbols, whatever the organism studied; row order is not kept.

Column: mmc1.docx-1-Unnamed_0
Genes (20): SIPA1L1, JMJD1C, USP4, CD300LB, HAL, PILRA, SEMA4D, MMP8, DGLUCY, AKNA, PRMT2IP, SNX3, PKN2, CDKN2C, NDE1, BANP, RPS6KA5, MME, STOM, TNFAIP2
